Paper: PMC8363879
Gene lists read by software from the paper's tables and supplementary files (Rummagene). Names were converted to human gene symbols, whatever the organism studied; row order is not kept.

Column: main.nxml--Genes
Caption: AG/TC transitions in RNA-Seq data, do not correlate with patient response (Fig. 1C, Supp **Table 1**)  Common RES sitesDAP3RIF1UBXN2ANFAM1KRIT1
Genes (5): DAP3, KRIT1, NFAM1, RIF1, UBXN2A

Column: mmc2.xlsx-Table_S3-Table_S3_RES_score_signature_genes_from_Pembrolizumab_cohort
Genes (8): BAD, FSD2, GEN1, GNGT1, NUDT15, RRP1, SPACA9, TMEM144

Column: mmc2.xlsx-Table_S3-Unnamed_1
Genes (229): ABHD11, ACTL6A, ACTR1B, ADAMTSL1, ADNP2, AIDA, AMMECR1L, AP2S1, AP3S1, ARG2, ATN1, ATP13A3, ATP2A1, ATP8B1, AZIN1, BAIAP2L1, BBIP1, BCL2L12, BNIP3L, BRD4, BTK, C12orf56, C17orf67, C8orf76, CACNB2, CALHM2, CAMK1, CAVIN1, CBX3, CCDC136, CCDC142, CCDC97, CCNB1, CCNB2, CD109, CDC23, CDC37, CDH15, CDKN3, CENPV, CERCAM, CGREF1, CHAF1A, CIBAR1, CKAP4, CLN3, CNTNAP2, COPS6, COQ10B, COX6B1, COX6C, CPNE5, CYP51A1, DARS2, DBF4, DCBLD1, DDX21, DDX39A, DEDD, DEMA1, DEPDC7, DGKE, DLGAP1, DNAJA1, DNAJC14, DPM1, DRC3, DSN1, EAF2, EFCAB13, EIF2B4, EIF3D, EMC3, EMC7, ENGASE, ENO2, ERGIC2, ERO1A, ERP44, EVC2, EXO5, EXOC5, FAAP20, FHL2, FKBP10, FLNB, FSCN1, FTSJ1, G3BP1, GABRG3, GBGT1, GCFC2, GET3, GID8, GNAI2, GPN3, GPR153, GSK3A, GTF3C5, GTPBP3, HDGFL2, HEXIM2, HMG20B, HNRNPH1, HNRNPU, HUS1, IL17D, ILF2, IPO13, IRF3, KCNAB1, KCNJ8, KLHDC2, KLHL25, KRT8, LMNB2, LPAR6, LSM4, MAP3K10, MCEE, MCM2, MEAF6, MEIOC, MEX3C, MFSD2A, MICOS13, MIMS2, MTFR1L, MTRFR, NCBP2AS2, NCOR2, NECAP2, NFE2L1, NKIRAS1, NLRC4, NOP16, NPAS1, NPM1, NRAS, NUTM2F, PAK4, PCBP2, PDIA6, PGAM1, PHACTR1, PHC1, PKDREJ, PLCB3, PLEKHA1, PLTP, PMM1, POFUT1, POGLUT3, POLR3GL, PPP1R15B, PPP2R1B, PRKDC, PROSER2, PSIP1, PTER, PTGIS, RALY, RAMP2, RB1CC1, RFC5, RFK, RHOBTB2, RIOK3, RNF169, ROMO1, RPL18, RUVBL2, SCCPDH, SCNN1D, SDF2L1, SEC61A1, SEMA6A, SET, SGCB, SGSM3, SLC22A23, SLC38A10, SLC5A10, SLC7A7, SNRPA, SNRPD2, SNX2, SPATA18, SPCS2, SPDYA, SRR, SRSF8, SRSF9, STK17A, STK25, SUV39H2, SYF2, SYTL4, TAF9B, TCN2, TEX10, TFAM, TFIP11, THAP2, TIMM44, TMED1, TRIR, TRPV1, TUBA1C, TUBA8, TUBB3, TUBG1, UBE2E2, UBE2J1, UBE2L6, UBL5, UGDH, WBP2, WDR82, YARS1, YIPF2, ZBED8L, ZBTB11, ZDHHC4, ZNF124, ZNF490, ZNF597, ZNF81, ZNF827

Column: mmc2.xlsx-Table_S5-Table_S5_RES_score_signature_genes_from_Nivolumab_cohort
Genes (26): ACBD4, ADGRE2, ATOX1, AUH, CHADL, CTSS, DTWD2, EIF2S3, FAM20B, FCGRT, FPGS, GOLPH3L, H6PD, HAPSTR1, IL12RB1, KRIT1, LRRC57, LSG1, NAA40, NIBAN1, POLR1E, RALGAPA1, SOD2, ST3GAL2, TEP1, TRIM56

Column: mmc2.xlsx-Table_S5-Unnamed_1
Genes (37): ABCA5, ACYP1, ADCY6, AKAP10, BICD1, C2CD3, CFAP36, COX7B, FMNL2, GIT2, GMEB1, GNS, GOLGA2, GON4L, GXYLT2, GYG2, ITCH, MLANA, MORC3, MYO5A, OSGEPL1, PRPF3, RAB17, RAD50, RAF1, RBM10, SEC16B, TSPAN31, UBR4, WAC, WASHC5, ZNF226, ZNF329, ZNF426, ZNF718, ZNF814, ZNF836

Column: mmc2.xlsx-Table_S7-Table_S7_46_common_down-regulated_genes
Genes (41): ABHD11, ADNP2, AIDA, AMMECR1L, BAIAP2L1, BRD4, C12orf56, CACNB2, CALHM2, CAMK1, CCDC142, CD109, COQ10B, DEDD, DNAJA1, EIF2B4, EMC7, ERO1A, G3BP1, GABRG3, GNAI2, GTPBP3, HNRNPH1, KLHDC2, LMNB2, MIMS2, NFE2L1, POFUT1, SCCPDH, SDF2L1, SLC5A10, SLC7A7, SNX2, SRSF8, STK17A, TEX10, TUBA1C, TUBG1, UBE2J1, WDR82, ZNF81
